Paper: PMC4195948
Gene lists read by software from the paper's tables and supplementary files (Rummagene). Names were converted to human gene symbols, whatever the organism studied; row order is not kept.

Column: 12917_2014_Article_244.nxml--Unnamed_0
Caption: determined by LC-MS/MS following LPS stimulation and S. Typhimurium infection exceeded a factor of **2**  Fold inductions of genes identified in this study in MoMΦ or MoDC in response to LPS or Salmonella Typhimurium (STM) exposure determined by QRT-PCRIL1BAMCF2CXCL2IL1AIL8ISG15MARCKSL1SOD2IκBαCD14PPA1CD48NF-κB1ANXA1OPNPFDN2PSMB4MoDC onlyOLDLR1CDC42MoMΦ onlyVCAM1HMOX1Serglycin
Genes (17): ANXA1, CD14, CD48, CDC42, CXCL2, CXCL8, HMOX1, IL1A, IL1B, ISG15, MARCKSL1, PFDN2, PPA1, PSMB4, SOD2, SPP1, VCAM1
